Paper: PMC9892447
Source: Rummagene, which extracts columns of genes from supplementary tables. Genes are given as human symbols even where the study used another organism, and not in the table's order.

Column: DataSheet_1.docx-1-Gene
Caption: **Figure S1**  Click here for additional data file
Genes (8): IRF9 GAPDH IRF4 IRF5 IRF8 IRF1 IRF2 IRF3

Column: DataSheet_1.docx-2-id
Caption: **Figure S1**  Click here for additional data file
Genes (404): FLT3LG ANKRD46 TWF2 GBP4 UCN RBMXL1 WDR74 HCST APOL2 WLS EZH2 IP6K2 DPP9 TRIM44 RFXANK TGFBR3 MYO1F EPCAM RCC2 APOBEC3D ABCA7 YWHAB PLCB2 ACD HMGCLL1 IL23A CXXC4 OASL TTC7B ZBTB48 STRN4 BCS1L MTUS1 TRMT5 MAP4K1 ITGB7 HYI WDR20 FXYD5 CXorf65 CYRIB TRMU EIF2B4 CYBA ASXL2 NUP62 PSMB10 DAZAP2 WDR83 TBC1D10C TNNI2 ZDHHC18 ACTR10 SH3BP4 CNOT1 PIK3CG ARHGAP9 JAK3 OTUD7A SLC2A6 CROCC MAP3K8 HES4 ZAP70 API5 PTPN7 HJURP KLF9 EXTL2 BATF FNBP1L EHBP1L1 AVPR1A UCKL1 IRF5 INPP5A SMC2 TACC3 PTK2 KAT8 SAV1 NAT9 POFUT2 CGRRF1 ZMYND15 LRRC8B RUSC1 CD7 ARPC3 CAPRIN1 C1orf162 NDUFS4 ARPC1B LYZ HSH2D PLCL2 ANKDD1A ARHGAP33 MAGI1 SCNN1D TUT1 NSUN3 CACNA2D2 ZNF836 SORL1 LTB ZNF444 CHTF8 RRP1 TRAF1 FGL2 XCR1 FCHO1 UNC93B1 TMEM25 TSSC4 TJAP1 IFI16 IL18BP NAGK CLEC2B ISG20 XAF1 MAGI2 PYCARD TMEM8B EFHD2 KAZN TMEM44 ZFYVE1 FCGR2C SLC40A1 NME4 TFAP2E USP51 FRYL SEMA6D LGALS9 NPIPA1 GPR132 HAPLN3 FRS3 IKZF2 VAMP1 WAS PRDM11 CENPT TSPAN32 KLHL7 MATCAP1 MYO9B SLC25A4 SHROOM1 FBXO46 CCDC149 UBE3D RHEBL1 UNC13D HRAS GNA11 ZFP91 DOK3 IL15RA HOXA7 SH3BP1 MOAP1 MBNL3 PARP15 WDR13 RASAL3 DNAJC18 NABP1 CNOT6L RGS19 MST1 RHOG RFNG CTBP2 TNFSF14 CALML6 DCAF7 ADM5 ZNF683 BAZ1A MPEG1 ACVR2A ITGAX MIMS2 MANSC1 MIER2 RELT CCDC110 TECPR2 EMX2 PSTPIP1 ZFTRAF1 SYTL1 NLRC5 SH2D2A AP4S1 NUBPL ITGA4 EPOR PRSS53 PQBP1 STAT2 SLC31A1 SHROOM2 IGFLR1 PARVG SPG7 LST1 TYMP NCOA2 REEP4 EXD2 ZNF787 INSL3 ARHGAP6 ZNF490 GZMB NFE2L3 CSK SLC25A53 C15orf61 ZNF579 AURKB CNIH2 PTOV1 ZCCHC14 CASP4 CARD16 ZBTB32 ANKS3 PPM1M KIF18B GMIP TTLL5 MYBL2 AKNA STAT4 GARNL3 CMTR2 PIF1 MRGBP ZNF865 FBXL8 LNX1 CD72 AKT1S1 LIMD2 DMAP1 TNFRSF18 TSPYL2 SEMA4D PGRMC2 ADAM8 MIB2 RPS6KA4 CSNK1E CCR4 KIAA0930 MS4A14 CKLF PLEKHO1 FBXO6 CLEC2D LAT P2RY13 ACAP1 PHYH PFN1 G3BP2 IL2RG ZNF566 TRIM3 KCNN4 JAK2 SOCS1 PTTG1 CHFR ELP4 DGKA SAMM50 CCDC159 CMTM7 GNAI1 QTRT1 PRR22 MIPOL1 TRIP10 VTI1A LAG3 ARHGAP4 ADCK5 CD5L CARD11 INO80B TMEM134 TCIRG1 DUS3L NCF4 DOK1 MYO1G KALRN NDRG2 TRAF5 CTSW RGS10 APOBEC3G TREML1 SAP30BP OTUD7B RNF215 CCL5 SPPL2B PPP1R18 MCC CCDC142 SMIM8 EBI3 PLEKHB2 FAM111A GZMH PTPN6 CCL22 PARP12 SHARPIN TMC6 GPSM3 ACVR2B PGAP1 METTL17 SPI1 ADPGK ARL6IP4 MICAL1 CREBL2 SPATA6 MPP3 TMCO6 VMO1 SH3BGRL3 IRF1 CEP68 KCNA3 CFL2 LRRC49 SOCS6 USP30 DET1 PTPN21 RPL36A STAC3 CSF1 MAPK11 DENND6B TMC8 CORO1A E4F1 ARRB2 EDA CNN2 MYH7B TAF1C LILRB2 TMEM150C IFI35 PCED1B GLI4 PEX7 RAC2 ASB9 KIFC2 DDX51 ZNF580 CLK3 PCDH1 ATF6 TRMT1 NPAT FMNL1 RNF166 TSPAN7 ZNF385A TTC21A POLR2B DEF6 NME8 TRAPPC12 GGA3 HMG20B SP140L ATF4 CDC34 ANKRD23 RHBDF2 CD37 CCDC88B NPHP3 C2CD2L HEATR9 NCOA4 MAP3K10

Column: DataSheet_1.docx-4-Terminally_exhausted_CD8_T_cell
Caption: **Figure S1**  Click here for additional data file
Genes (6): MIF CSF1 TIGIT CD44 CTLA4 BTLA
